Paper: PMC11476380
Source: Rummagene, which extracts columns of genes from supplementary tables. Genes are given as human symbols even where the study used another organism, and not in the table's order.

Column: ijms-25-10732.nxml-Table_2-Rat_Genes
Genes (5): IL10, CNR2, OPRM1, CNR1, GAPDH
